Paper: PMC7561109
Gene lists read by software from the paper's tables and supplementary files (Rummagene). Names were converted to human gene symbols, whatever the organism studied; row order is not kept.

Column: pcbi.1008238.s002.csv--target_name
Caption: Table reports the node name, type, UniprotId, and possible aliases. For each interaction, the **S2 Table**  List of all the interaction identified in the cluster network.(CSV)  Click here for additional data file
Genes (19): ATF5 BCL2 BCL2L1 GSK3A GSK3B IL6 JUN KPNB1 MCL1 NACA NPM1 PARP1 PHB1 PPP1CA SKP2 SMAD3 STAT3 STAT5A TGFB1

Column: pcbi.1008238.s001.csv--NAME
Caption: Fig 1. Yellow edges represent multiple interactions. For each node of the network, the **S1 Table**  List of all nodes.(CSV)  Click here for additional data file
Genes (119): ABHD17A ACBD5 ACE2 ACO2 ANPEP ANXA2 ATF5 ATP6V1G1 BAG6 BCL2 BCL2A1 BCL2L1 BCL2L2 BTF3 CAMLG CAV1 CD209 CD9 CEACAM1 CHEK2 CHMP2B CHMP4B CLEC4G CLEC4M COPB2 DCTN2 DDAH2 DDX1 DDX5 DNAJB1 DPP4 EEF1A1 EIF3E EIF3F EIF3I FGL2 FKBP1A G3BP1 G3BP2 GBF1 GSK3A GSK3B HGS HNRNPA1 HNRNPA2B1 HNRNPA3 HSPA9 HSPD1 IFTAP IKBKB IRF3 JUN KIF11 KPNA2 KPNA4 KPNB1 LAS1L MACROH2A2 MARK3 MCL1 MIF4GD MKRN2 MKRN3 MT-CO2 MT-ND4L NACA NDUFA10 NMT1 NOMO3 NONO NPM1 NUCLEOLIN NUDCD1 PABPC1 PABPC4 PARP1 PFDN5 PHB1 PPIA PPIG PPIH PPP1CA PRKRA PSMA2 PSMC2 PSMD1 PTBP1 RCAN3 RPL13A RPL19 RPS20 RRM2 RSL24D1 RYBP SCFD1 SERPING1 SFTPD SGTA SKP2 SMAD3 SNAP47 SNX9 SPECC1 SRP54 STAT3 STAT5A STX5 SYNCRIP TERF1 TFEB TGFB1 TMPRSS2 TPSAB1 TWF2 UBE2I VKORC1 XPO1 YKT6 ZCRB1
